Paper: PMC7617895
Gene lists read by software from the paper's tables and supplementary files (Rummagene). Names were converted to human gene symbols, whatever the organism studied; row order is not kept.

Column: EMS206626-supplement-Supplementary_Material.pdf-0-Unnamed_0
Genes (14): APC, APOB, APOE, BRCA1, BRCA2, LDLR, MEN1, MLH1, MSH2, MSH6, MUTYH, PCSK9, RET, VHL
